Paper: PMC9170683
Gene lists read by software from the paper's tables and supplementary files (Rummagene). Names were converted to human gene symbols, whatever the organism studied; row order is not kept.

Column: 41398_2022_1997_MOESM2_ESM.docx-0-Calcium_channel_genes
Caption: Table S1
Genes (7): CACNA1A, CACNA1B, CACNA1C, CACNA1D, CACNA1E, CACNA1H, CACNA1I

Column: 41398_2022_1997_MOESM2_ESM.docx-0-Calcium_channel_genes_1
Caption: Table S1
Genes (7): CACNA2D1, CACNA2D2, CACNA2D3, CACNA2D4, CACNB1, CACNB2, CACNB3

Column: 41398_2022_1997_MOESM2_ESM.docx-0-Calcium_channel_genes_2
Caption: Table S1
Genes (7): CACNB4, CACNG2, CACNG3, CACNG4, CACNG7, CACNG8, ORAI1

Column: 41398_2022_1997_MOESM2_ESM.docx-0-Calcium_channel_genes_3
Caption: Table S1
Genes (7): ORAI2, ORAI3, RYR1, RYR2, RYR3, TPCN1, TPCN2

Column: 41398_2022_1997_MOESM2_ESM.docx-0-Calcium_channel_genes_4
Caption: Table S1
Genes (7): CASK, GRIN1, GRIN2A, GRIN2B, GRIN2C, GRIN2D, GRIN3A

Column: 41398_2022_1997_MOESM3_ESM.docx-1-Gene
Caption: Table S2
Genes (11): CACNA1A, CACNA1B, CACNA1H, CACNA2D4, CACNB2, GRIN2C, ORAI1, RELN, RYR1, RYR2, VLDLR

Column: 41398_2022_Article_1997.nxml--Patient_ID
Caption: all participants. All individuals whose cells were evaluated in this study were described previously [**1**]  Rare variants identified in both alleles of either RELN or VLDLR genes and in one allele of genes for Ca2+ channels in individuals with ASDBrazilian cohortF2688-1RELNCACNA1HF10832-1VLDLRCACNA2D4F11463-1RYR3
Genes (5): CACNA1H, CACNA2D4, RELN, RYR3, VLDLR
